Paper: PMC5888961
Source: Rummagene, which extracts columns of genes from supplementary tables. Genes are given as human symbols even where the study used another organism, and not in the table's order.

Column: kex448_supplementary_data.docx-0-Unnamed_0
Caption: SI joints were used based on previous 18F-fluoride PET findings in AS patients (see **Appendix A**)  Click here for additional data file
Genes (13): PSMD1 C6 CD2 CD1A C3 C2 SLC25A5 CD4 CYRIB C7 C4A CD6 C5
